Paper: PMC3887257
Source: Rummagene, which extracts columns of genes from supplementary tables. Genes are given as human symbols even where the study used another organism, and not in the table's order.

Column: main.nxml--Gene
Caption: patients is similar to that seen in mice with biallelic inactivation of these genes (**Table 3**)  A Comparison of the Phenotype Observed in the Patients with Homozygous Mutations in Known Pancreatic Transcription Factors to the Phenotype Observed in Homozygous Inactivation in MicePancreasGLIS3c.932 delGNEUROD1PDX1p.R176Q3PTF1ARFX6
Genes (5): NEUROD1 PTF1A GLIS3 PDX1 RFX6
